Paper: PMC9616485
Gene lists read by software from the paper's tables and supplementary files (Rummagene). Names were converted to human gene symbols, whatever the organism studied; row order is not kept.

Column: main.nxml--Unnamed_0
Caption: human cortex endothelial cell line purchased from ATCC (HBEC). The data is summarized in **Table 1**  Molecular changes in human brain endothelial cells incubated with low and high dose spike S1 proteinSpike S1Caspase-3ACE-2IL6TNFαBACH1BCL6BCL10MFSD2ACD31 (+ control)nNOSNMDAR2FURIN
Genes (7): BCL6 BACH1 IL6 NOS1 FURIN BCL10 MFSD2A
